Gene lists read by software from the paper's tables and supplementary files (Rummagene). Names were converted to human gene symbols, whatever the organism studied; row order is not kept.

Genes (911): ABCG8, ABHD12, ACER3, ACRBP, ACSL6, ACTR3, ACTR6, ADAMTS1, ADCY1, ADPRM, AEBP2, AFDN, AFTPH, AGO4, AIDA, AIFM2, AJUBA, AKIP1, AKIRIN2, AKT1S1, ALG2, ALG5, ANAPC10, ANKRD10, ANKRD13A, ANKRD44, ANKRD50, ANKS3, AP2A1, AP3M1, AP5B1, APH1B, ARF6, ARFGEF2, ARHGAP21, ARHGAP26, ARHGEF19, ARHGEF40, ARL6, ARL6IP6, ARRB1, ARSD, ARSI, ASCL2, ASPA, ASPH, ATAD1, ATAD2, ATAD3A, ATCAY, ATF6, ATP1B4, ATP5IF1, ATP6V0B, ATP6V1C1, AZI2, B3GALNT1, B3GALT6, B3GNT2, B4GALT1, BANK1, BARD1, BBS2, BBX, BCAN, BCL2L13, BIVM, BNIP2, BOC, BOLA3, BRAT1, BRK1, BTBD19, C19orf44, C19orf81, C1D, C1QTNF4, C1QTNF6, C2CD4B, C2orf76, C6orf118, C6orf89, C7, C8orf58, CAB39L, CABLES1, CACUL1, CADPS, CALD1, CALN1, CAMK2N1, CAMTA1, CAPRIN1, CAPS2, CATSPER3, CBX3, CCDC14, CCDC157, CCDC186, CCDC34, CCDC40, CCDC50, CCDC6, CCDC82, CCDC88A, CCDC88B, CCNY, CD276, CD36, CD84, CDC42SE2, CDCA7, CDK12, CDK15, CDK9, CDS1, CDS2, CELF1, CENATAC, CENPW, CEP20, CFAP20DC, CFAP44, CFAP68, CGA, CHAF1A, CHCHD1, CHCHD7, CHD7, CHDH, CIMIP2C, CISD2, CLEC18A, CLIP3, CLOCK, CLPTM1L, CLXN, CNDP1, CNKSR3, CNPPD1, COA5, COBLL1, COL28A1, COL4A4, COMMD5, COQ4, CPEB1, CPEB4, CPM, CPXM1, CRB3, CRBN, CRLS1, CSRNP2, CTDNEP1, CTLA4, CTSC, CTTNBP2NL, CXCL14, CYBRD1, CYP2U1, CYP3A5, CYP4V2, DAGLB, DAPK3, DAPP1, DCAF10, DCAF7, DDX11, DDX46, DDX6, DENND1B, DENND5B, DEPDC1, DGAT2, DHX37, DIS3L2, DLC1, DMRTB1, DNAJB11, DNAJC1, DNAJC27, DPF3, DPH3, DPP8, DRAM2, DTWD1, DUSP16, DYNC1I2, DYNLL2, EBF3, EEA1, EFHC1, EIF4EBP2, ELOVL7, EMC8, EML4, EML5, EMP2, ENDOV, ENHO, ENPP7, ENTPD5, EPB41L4B, EPCIP, EPDR1, EPM2AIP1, ERCC4, ERCC6L2, ERGIC2, ERI1, ERLEC1, ERO1A, ERO1B, ETNK1, ETV5, EXOSC3, EXOSC6, FAM111A, FAM120AOS, FAM120C, FAM167A, FAM177A1, FAM221A, FAM241B, FAM3B, FAM78A, FAR1, FASTKD2, FBRSL1, FBXO38, FBXO44, FBXO45, FBXW5, FCHSD1, FCRL5, FDX1, FGD6, FIBCD1, FIZ1, FLT1, FMNL3, FNDC5, FNIP2, FNTA, FOXN3, FOXO3, FRA10AC1, FRAS1, FRMD4A, FRZB, FSD1L, FYB1, FYRD1, FZD8, G2E3, GAB1, GALK1, GALNT2, GALNT9, GAREM1, GAREM2, GARIN1B, GAS2L3, GDAP1, GDF15, GDNF, GET4, GFPT1, GFRA1, GGN, GGT7, GIGYF1, GIMAP2, GIPC2, GLDN, GLIPR2, GLIS3, GNAI1, GNAS, GNPNAT1, GNPTG, GON7, GOPC, GPAT2, GPATCH2L, GPBP1, GPCPD1, GPR158, GPR55, GPX8, GRAMD1A, GRAPL, GSR, GTF3C3, GTF3C4, GUCA1A, GUCY1A1, HAPLN3, HAPLN4, HAUS6, HAVCR2, HDAC11, HDAC4, HDLBP, HELZ, HGSNAT, HIBADH, HID1, HLA-DOA, HNRNPC, HNRNPU, HOMER1, HS1BP3, HSP90AB1, HTRA3, ID4, IFT43, IFT80, IK, IKZF3, IL17RA, IL17RD, IL20RA, IMPACT, INO80, INO80D, INTS6L, IRAG1, IRF2BP2, IRS1, ISYNA1, ITCH, ITGBL1, ITPKB, IWS1, JAK3, JCAD, JMJD1C, JMJD4, KANK4, KANSL1L, KBTBD7, KCNK7, KDM2B, KIAA0319L, KIAA1143, KIAA1217, KIF1A, KIF7, KIZ, KLF2, KLHDC9, KLHL12, KLHL36, KLHL42, KLHL5, KLK12, KMT2E, KNDC1, KPNA6, KRT27, KRT82, KXD1, L3MBTL4, LACTB2, LAMP2, LARS1, LCOR, LCP2, LDHD, LIMA1, LINGO1, LINS1, LMBRD2, LMLN, LONRF1, LOXL2, LOXL4, LPCAT2, LPIN3, LRP2, LRP6, LRRC73, LRRFIP2, LRSAM1, LRTOMT, LTBP4, LTO1, LURAP1, LUZP1, LY6K, LYNX1, LYPD6, MAF1, MAGI3, MAGIX, MAL2, MAN2C1, MAP1B, MAP3K13, MAP3K20, MAP7D2, MAPK1, MAPKAP1, MAPRE3, MAPT, MASP1, MBD5, MCM10, MCRIP2, MCTP2, MDM2, MDM4, MED17, MED30, MEGF6, MEX3A, MGLL, MICOS10, MIDEAS, MIDN, MIER1, MIF4GD, MLLT1, MMGT1, MMP24OS, MPEG1, MPRIP, MREG, MRI1, MRO, MRPL14, MRPL4, MRPL41, MRPS26, MS4A1, MS4A7, MTHFD1L, MTLN, MTO1, MTURN, MUC20, MUC4, MYLIP, MYO5B, MYPN, MYRIP, MZT1, NAA38, NADK2, NAPB, NAPEPLD, NARS1, NAV1, NCS1, NDE1, NDFIP1, NDFIP2, NDUFAF5, NDUFAF8, NDUFB1, NDUFB10, NDUFB2, NEIL2, NEK6, NEO1, NEURL4, NFAT5, NFKBIB, NFXL1, NFYA, NGEF, NHLRC3, NIPAL3, NOL6, NOPCHAP1, NOTUM, NPL, NPM1, NRAS, NRBF2, NRDE2, NRG4, NRM, NSFL1C, NSMAF, NSMCE3, NSMCE4A, NT5C3B, NTM, NTMT1, NUCKS1, NUDT14, NUDT16, NUDT6, NUFIP2, NUP210L, NXPE3, OBSCN, OBSL1, ONECUT2, OR51E1, OSBPL6, OSBPL8, OSTM1, OTULIN, P2RY8, PACSIN1, PAG1, PAPPA, PATJ, PAXX, PCM1, PCSK7, PDCD6IP, PDE7A, PDZD8, PEBP4, PECR, PGK1, PGM2L1, PHC3, PHETA2, PHF13, PHF20L1, PHF23, PHF8, PHKB, PHLDA1, PIANP, PID1, PIH1D2, PINX1, PITPNM3, PLCD4, PLEKHA6, PLEKHH1, PLEKHH3, PLPP5, PM20D2, PNKD, PNPT1, POLE4, POU2F2, PPARA, PPM1E, PPM1L, PPM1N, PPP1R37, PPP1R9B, PPP2R5E, PPP6C, PPP6R3, PPTC7, PRAG1, PRELID3B, PREX1, PRICKLE1, PRKAG2, PRKAR1A, PRKD3, PRKG1, PRMT2, PRPF38A, PRSS23, PRUNE1, PSD2, PSMF1, PSMG4, PSPC1, PSTK, PTEN, PTPRS, PURB, PUSL1, PWWP2A, PXK, PYCR2, PYGO2, PYROXD2, RAB11FIP4, RAB18, RAB20, RAB23, RAB30, RAB9B, RABEP1, RALGAPA1, RALGAPB, RALGPS2, RAPH1, RASSF4, RASSF6, RBMS2, RCCD1, RDH5, RELT, REV3L, RFC3, RFLNB, RHBDD1, RHBDL3, RHOH, RICTOR, RIF1, RIMKLB, RIPK3, RNF130, RNF183, RNF207, RNF34, ROBO2, RORB, RPAIN, RPF2, RPL19, RPL27, RPL30, RPL34, RPL37, RPL6, RPL9, RPRD2, RPS19BP1, RPS6KA6, RPS7, RPTOR, RSF1, RSKR, RSPRY1, RSU1, RTL6, RWDD1, S100A16, SACK1A, SAMD1, SAMD10, SAMD5, SAMD9L, SBSPON, SCARB2, SCD5, SCN2B, SCUBE3, SCYL2, SDF4, SEC22C, SEMA6D, SERPINA1, SERTAD4, SFT2D1, SFXN4, SGO2, SH3GLB2, SHISA9, SHLD1, SKAP2, SKIL, SLAIN2, SLC13A5, SLC25A25, SLC25A3, SLC25A51, SLC26A2, SLC27A1, SLC2A11, SLC30A4, SLC30A6, SLC35C1, SLC40A1, SLC41A1, SLC41A2, SLC44A1, SLC45A4, SLC46A1, SLCO3A1, SLMAP, SLX4, SLX4IP, SMAP2, SMARCAD1, SMIM1, SMIM10, SMIM12, SMIM3, SMIM7, SMNDC1, SNORC, SNTB2, SNX13, SNX29, SNX3, SNX33, SNX8, SOCS3, SOCS6, SORBS2, SOX1, SOX17, SOX6, SP2, SPATA13, SPATA31G1, SPATA9, SPCS3, SPIRE1, SPPL3, SPTBN1, SRA1, SRPRB, SRRM3, SRSF3, SSBP3, ST3GAL1, ST3GAL2, ST6GALNAC1, ST6GALNAC4, ST6GALNAC6, STAMBP, STAMBPL1, STARD7, STING1, STK11, STK11IP, STK32C, STRBP, STRN, STX17, STX4, STYX, SUB1, SUDS3, SULF2, SVIP, SYK, SYNJ1, SYNPO2, SYNRG, SYT13, SYVN1, TAB3, TADA2B, TAF10, TAF13, TAF3, TAFA5, TAMM41, TANGO6, TAOK1, TBC1D16, TBC1D2B, TCERG1, TCFL5, TDO2, TEKT1, TENT5B, TENT5C, TESMIN, TEX26, TEX35, TFDP1, TFG, TGFBRAP1, THAP2, THAP5, THRAP3, THUMPD3, TLN1, TM7SF3, TMC5, TMCO4, TMED8, TMEM102, TMEM106B, TMEM121, TMEM126A, TMEM129, TMEM131, TMEM165, TMEM167B, TMEM245, TMEM250, TMEM273, TMEM41A, TMEM43, TMEM45B, TMEM50B, TMEM68, TMEM70, TMEM87A, TMPRSS3, TMTC1, TMUB1, TNFRSF11A, TNFSF13B, TNFSF14, TNPO1, TNRC6B, TOMM5, TOR1AIP2, TOR4A, TPGS2, TPPP, TRABD2A, TRAF4, TRIM11, TRIM14, TRIM6, TRIM8, TRIM9, TRMT13, TRNP1, TRPC5OS, TSPAN11, TSPAN18, TSPAN33, TTC7B, TTL, TTLL7, TTYH3, TXNL1, U2AF1L4, UBALD1, UBE2H, UBE2R2, UBFD1, UBIAD1, UBR1, UFM1, ULK3, UNC13D, UNC93B1, UNKL, UQCC4, UQCC6, USP14, USP21, USP25, USP34, USP37, USP38, USP49, USP54, VASN, VAT1L, VMA21, VPS26B, VPS37A, VSTM2L, WAC, WDFY1, WDFY4, WDR41, WDR91, WDSUB1, WFDC5, WIPF2, WRAP73, WSCD2, WWOX, XIRP1, XPR1, YAP1, YDJC, YIPF5, YOD1, YY1, ZBED3, ZBTB26, ZBTB38, ZBTB41, ZBTB8A, ZC3H18, ZCCHC7, ZDHHC14, ZDHHC2, ZDHHC20, ZDHHC24, ZDHHC3, ZDHHC4, ZDHHC5, ZFAND2B, ZFAT, ZFP14, ZFYVE1, ZFYVE19, ZG16B, ZGRF1, ZMYM6, ZNF213, ZNF226, ZNF227, ZNF316, ZNF320, ZNF362, ZNF420, ZNF518B, ZNF532, ZNF565, ZNF567, ZNF585A, ZNF624, ZNF678, ZNF688, ZNF703, ZNF704, ZNF800, ZNF830, ZNHIT2, ZSCAN30
Column: 41598_2022_11143_MOESM2_ESM.xlsx-diffstruct_2a-Genes
Caption: and the pathways used for the network-level analysis were supplied in the Supplementary Table **S1**  Supplementary Table S1

Genes (21): ADPRM, BANK1, CBX3, DYNC1I2, GALK1, GGN, GRAPL, HSP90AB1, IFT80, IRAG1, LCOR, LOXL2, MIF4GD, MUC4, PPP2R5E, RAPH1, STK11IP, TAB3, TMEM245, TRIM11, TRIM8
Column: 41598_2022_11143_MOESM2_ESM.xlsx-diffstruct_2a-ZNF567
Caption: and the pathways used for the network-level analysis were supplied in the Supplementary Table **S1**  Supplementary Table S1

Genes (261): ACER3, ACRBP, AKT1S1, ANKS3, AP2A1, AP3M1, AP5B1, ARHGEF19, ARL6, ASCL2, ATAD2, ATCAY, AZI2, BBS2, BBX, BNIP2, BOC, BOLA3, C1D, C1QTNF6, C2CD4B, C8orf58, CABLES1, CAMK2N1, CAMTA1, CCDC157, CCDC34, CCDC50, CCDC82, CENATAC, CFAP20DC, CHD7, CLEC18A, CLIP3, CNPPD1, COA5, COQ4, CPEB1, CRLS1, CSRNP2, CXCL14, DAPK3, DAPP1, DCAF7, DNAJB11, DPH3, DPP8, DRAM2, DTWD1, DUSP16, EIF4EBP2, ENDOV, ENHO, EPCIP, EPDR1, ERGIC2, ERLEC1, FAM111A, FAM241B, FAR1, FBXW5, FDX1, FGD6, FIZ1, FMNL3, FNIP2, GALK1, GDNF, GFPT1, GFRA1, GIGYF1, GLIPR2, GNAI1, GNPNAT1, GPAT2, GPR55, HDAC4, HELZ, HSP90AB1, HTRA3, IK, IMPACT, INO80, ITPKB, JMJD1C, KANSL1L, KIZ, LAMP2, LCOR, LIMA1, LOXL2, LRP2, LRRC73, LTO1, LURAP1, LUZP1, MAP3K20, MAPK1, MAPKAP1, MAPT, MBD5, MCTP2, MDM2, MED30, MGLL, MIF4GD, MPRIP, MRI1, MTLN, MUC4, MYLIP, MYPN, MZT1, NAA38, NAPEPLD, NAV1, NDE1, NDFIP1, NDUFB1, NEK6, NEURL4, NHLRC3, NOL6, NOPCHAP1, NOTUM, NPM1, NRBF2, NRDE2, NTM, NUCKS1, OBSCN, OBSL1, OSBPL6, PCSK7, PHF23, PHKB, PIH1D2, PITPNM3, PLEKHA6, PLEKHH3, PLPP5, PNPT1, POU2F2, PPARA, PPM1E, PPP1R37, PPP2R5E, PPP6C, PREX1, PRICKLE1, PRMT2, PRPF38A, PSPC1, PURB, PWWP2A, PYGO2, PYROXD2, RAB11FIP4, RAB23, RALGAPA1, RALGAPB, RALGPS2, RASSF4, RCCD1, RFLNB, RHBDD1, RNF34, RPL19, RPL37, RPRD2, RPTOR, RSF1, RTL6, SAMD1, SAMD10, SAMD5, SCD5, SERTAD4, SH3GLB2, SHISA9, SHLD1, SKAP2, SLC30A6, SLC40A1, SLC41A2, SLMAP, SMARCAD1, SMIM1, SMIM12, SOCS6, SORBS2, SOX1, SPCS3, SSBP3, ST6GALNAC4, STARD7, STK11IP, STK32C, STRBP, STX4, SVIP, SYK, SYNPO2, SYNRG, SYT13, TAB3, TADA2B, TAF10, TAOK1, TBC1D2B, TENT5B, TFG, THUMPD3, TLN1, TM7SF3, TMCO4, TMED8, TMEM245, TMEM250, TMEM45B, TMTC1, TNFSF13B, TNRC6B, TOMM5, TOR4A, TPPP, TRABD2A, TRAF4, TRIM6, TSPAN11, TSPAN18, TSPAN33, TTL, TTLL7, UBALD1, UBIAD1, UNKL, USP14, USP25, USP49, VPS37A, VSTM2L, WAC, WDFY1, WDR91, WIPF2, WWOX, YOD1, ZBTB26, ZBTB8A, ZCCHC7, ZFAT, ZFYVE1, ZNF226, ZNF316, ZNF420, ZNF518B, ZNF567, ZNF688, ZNF830, ZSCAN30
Column: 41598_2022_11143_MOESM2_ESM.xlsx-diffstruct_2a-Upregulated
Caption: and the pathways used for the network-level analysis were supplied in the Supplementary Table **S1**  Supplementary Table S1

Genes (665): ABCG8, ABHD12, ACER3, ACSL6, ACTR3, ACTR6, ADAMTS1, ADCY1, ADPRM, AEBP2, AFDN, AFTPH, AGO4, AIDA, AIFM2, AJUBA, AKIP1, AKIRIN2, ALG2, ALG5, ANAPC10, ANKRD10, ANKRD13A, ANKRD44, ANKRD50, AP2A1, APH1B, ARF6, ARFGEF2, ARHGAP21, ARHGAP26, ARHGEF40, ARL6IP6, ARRB1, ARSD, ARSI, ASPA, ASPH, ATAD1, ATAD3A, ATF6, ATP1B4, ATP5IF1, ATP6V0B, ATP6V1C1, B3GALNT1, B3GALT6, B3GNT2, B4GALT1, BANK1, BARD1, BCAN, BCL2L13, BIVM, BRAT1, BRK1, BTBD19, C19orf44, C19orf81, C1QTNF4, C2orf76, C6orf118, C6orf89, C7, CAB39L, CABLES1, CACUL1, CADPS, CALD1, CALN1, CAPRIN1, CAPS2, CATSPER3, CBX3, CCDC14, CCDC157, CCDC186, CCDC40, CCDC6, CCDC88A, CCDC88B, CCNY, CD276, CD36, CD84, CDC42SE2, CDCA7, CDK12, CDK15, CDK9, CDS1, CDS2, CELF1, CENPW, CEP20, CFAP44, CFAP68, CGA, CHAF1A, CHCHD1, CHCHD7, CHDH, CIMIP2C, CISD2, CLOCK, CLPTM1L, CLXN, CNDP1, CNKSR3, COBLL1, COL28A1, COL4A4, COMMD5, CPEB4, CPM, CPXM1, CRB3, CRBN, CTDNEP1, CTLA4, CTSC, CTTNBP2NL, CYBRD1, CYP2U1, CYP3A5, CYP4V2, DAGLB, DCAF10, DDX11, DDX46, DDX6, DENND1B, DENND5B, DEPDC1, DGAT2, DHX37, DIS3L2, DLC1, DMRTB1, DNAJC1, DNAJC27, DPF3, DYNC1I2, DYNLL2, EBF3, EEA1, EFHC1, ELOVL7, EMC8, EML4, EML5, EMP2, ENPP7, ENTPD5, EPB41L4B, EPM2AIP1, ERCC4, ERCC6L2, ERI1, ERLEC1, ERO1A, ERO1B, ETNK1, ETV5, EXOSC3, EXOSC6, FAM120AOS, FAM120C, FAM167A, FAM177A1, FAM221A, FAM3B, FAM78A, FASTKD2, FBRSL1, FBXO38, FBXO44, FBXO45, FCHSD1, FCRL5, FIBCD1, FLT1, FNDC5, FNTA, FOXN3, FOXO3, FRA10AC1, FRAS1, FRMD4A, FRZB, FSD1L, FYB1, FYRD1, FZD8, G2E3, GAB1, GALNT2, GALNT9, GAREM1, GAREM2, GARIN1B, GAS2L3, GDAP1, GDF15, GET4, GGN, GGT7, GIMAP2, GIPC2, GLDN, GLIS3, GNAS, GNPTG, GON7, GOPC, GPATCH2L, GPBP1, GPCPD1, GPR158, GPX8, GRAMD1A, GRAPL, GSR, GTF3C3, GTF3C4, GUCA1A, GUCY1A1, HAPLN3, HAPLN4, HAUS6, HAVCR2, HDAC11, HDLBP, HGSNAT, HIBADH, HID1, HLA-DOA, HNRNPC, HNRNPU, HOMER1, HS1BP3, ID4, IFT43, IFT80, IKZF3, IL17RA, IL17RD, IL20RA, INO80D, INTS6L, IRAG1, IRF2BP2, IRS1, ISYNA1, ITCH, ITGBL1, IWS1, JAK3, JCAD, JMJD4, KANK4, KBTBD7, KCNK7, KDM2B, KIAA0319L, KIAA1143, KIAA1217, KIF1A, KIF7, KLF2, KLHDC9, KLHL12, KLHL36, KLHL42, KLHL5, KLK12, KMT2E, KNDC1, KPNA6, KRT27, KRT82, KXD1, L3MBTL4, LACTB2, LARS1, LCP2, LDHD, LINGO1, LINS1, LMBRD2, LMLN, LONRF1, LOXL4, LPCAT2, LPIN3, LRP6, LRRFIP2, LRSAM1, LRTOMT, LTBP4, LY6K, LYNX1, LYPD6, MAF1, MAGI3, MAGIX, MAL2, MAN2C1, MAP1B, MAP3K13, MAP7D2, MAPRE3, MASP1, MCM10, MCRIP2, MDM4, MED17, MEGF6, MEX3A, MICOS10, MIDEAS, MIDN, MIER1, MLLT1, MMGT1, MMP24OS, MPEG1, MREG, MRO, MRPL14, MRPL4, MRPL41, MRPS26, MS4A1, MS4A7, MTHFD1L, MTO1, MTURN, MUC20, MYO5B, MYRIP, NADK2, NAPB, NARS1, NAV1, NCS1, NDFIP2, NDUFAF5, NDUFAF8, NDUFB10, NDUFB2, NEIL2, NEK6, NEO1, NFAT5, NFKBIB, NFXL1, NFYA, NGEF, NIPAL3, NPL, NRAS, NRG4, NRM, NSFL1C, NSMAF, NSMCE3, NSMCE4A, NT5C3B, NTMT1, NUDT14, NUDT16, NUDT6, NUFIP2, NUP210L, NXPE3, ONECUT2, OR51E1, OSBPL8, OSTM1, OTULIN, P2RY8, PACSIN1, PAG1, PAPPA, PATJ, PAXX, PCM1, PDCD6IP, PDE7A, PDZD8, PEBP4, PECR, PGK1, PGM2L1, PHC3, PHETA2, PHF13, PHF20L1, PHF8, PHLDA1, PIANP, PID1, PINX1, PLCD4, PLEKHH1, PLPP5, PM20D2, PNKD, POLE4, PPM1L, PPM1N, PPP1R9B, PPP6R3, PPTC7, PRAG1, PRELID3B, PRKAG2, PRKAR1A, PRKD3, PRKG1, PRSS23, PRUNE1, PSD2, PSMF1, PSMG4, PSTK, PTEN, PTPRS, PUSL1, PXK, PYCR2, RAB11FIP4, RAB18, RAB20, RAB30, RAB9B, RABEP1, RAPH1, RASSF6, RBMS2, RDH5, RELT, REV3L, RFC3, RHBDL3, RHOH, RICTOR, RIF1, RIMKLB, RIPK3, RNF130, RNF183, RNF207, ROBO2, RORB, RPAIN, RPF2, RPL27, RPL30, RPL34, RPL6, RPL9, RPS19BP1, RPS6KA6, RPS7, RSKR, RSPRY1, RSU1, RWDD1, S100A16, SACK1A, SAMD9L, SBSPON, SCARB2, SCN2B, SCUBE3, SCYL2, SDF4, SEC22C, SEMA6D, SERPINA1, SFT2D1, SFXN4, SGO2, SKIL, SLAIN2, SLC13A5, SLC25A25, SLC25A3, SLC25A51, SLC26A2, SLC27A1, SLC2A11, SLC30A4, SLC35C1, SLC41A1, SLC44A1, SLC45A4, SLC46A1, SLCO3A1, SLX4, SLX4IP, SMAP2, SMIM10, SMIM3, SMIM7, SMNDC1, SNORC, SNTB2, SNX13, SNX29, SNX3, SNX33, SNX8, SOCS3, SOX17, SOX6, SP2, SPATA13, SPATA31G1, SPATA9, SPIRE1, SPPL3, SPTBN1, SRA1, SRPRB, SRRM3, SRSF3, ST3GAL1, ST3GAL2, ST6GALNAC1, ST6GALNAC4, ST6GALNAC6, STAMBP, STAMBPL1, STING1, STK11, STRBP, STRN, STX17, STYX, SUB1, SUDS3, SULF2, SYK, SYNJ1, SYVN1, TAF13, TAF3, TAFA5, TAMM41, TANGO6, TBC1D16, TCERG1, TCFL5, TDO2, TEKT1, TENT5C, TESMIN, TEX26, TEX35, TFDP1, TGFBRAP1, THAP2, THAP5, THRAP3, THUMPD3, TMC5, TMEM102, TMEM106B, TMEM121, TMEM126A, TMEM129, TMEM131, TMEM165, TMEM167B, TMEM273, TMEM41A, TMEM43, TMEM50B, TMEM68, TMEM70, TMEM87A, TMPRSS3, TMTC1, TMUB1, TNFRSF11A, TNFSF14, TNPO1, TOR1AIP2, TPGS2, TRIM11, TRIM14, TRIM8, TRIM9, TRMT13, TRNP1, TRPC5OS, TTC7B, TTYH3, TXNL1, U2AF1L4, UBE2H, UBE2R2, UBFD1, UBR1, UFM1, ULK3, UNC13D, UNC93B1, UQCC4, UQCC6, USP21, USP34, USP37, USP38, USP54, VASN, VAT1L, VMA21, VPS26B, WAC, WDFY4, WDR41, WDSUB1, WFDC5, WRAP73, WSCD2, XIRP1, XPR1, YAP1, YDJC, YIPF5, YY1, ZBED3, ZBTB38, ZBTB41, ZC3H18, ZDHHC14, ZDHHC2, ZDHHC20, ZDHHC24, ZDHHC3, ZDHHC4, ZDHHC5, ZFAND2B, ZFP14, ZFYVE19, ZG16B, ZGRF1, ZMYM6, ZNF213, ZNF227, ZNF320, ZNF362, ZNF532, ZNF565, ZNF585A, ZNF624, ZNF678, ZNF703, ZNF704, ZNF800, ZNHIT2
Column: 41598_2022_11143_MOESM2_ESM.xlsx-diffstruct_2a-Downregulated
Caption: and the pathways used for the network-level analysis were supplied in the Supplementary Table **S1**  Supplementary Table S1

Genes (715): ABCG8, ABI2, ACRBP, ACTR6, ADCY1, ADCYAP1R1, ADPRM, AFF4, AFTPH, AGO4, AIDA, AIF1L, AKAP8L, AKIP1, AKIRIN2, ANAPC10, ANKRD13A, ANKRD16, ANKRD44, ANKRD50, ANKS3, ANKS6, AP2A1, AP3M1, AP5B1, APH1B, ARF6, ARFGEF2, ARHGAP21, ARHGAP26, ARHGEF19, ARHGEF5, ARL6, ARPC5L, ARRB1, ARRDC1, ARRDC2, ARSD, ASCL2, ASPA, ASPH, ATAD1, ATAD2, ATAD3A, ATP1B4, ATP6V0B, ATP6V1C1, ATXN7L3, AZI2, B3GALNT2, B3GALT6, B3GNT2, BANK1, BARD1, BBS2, BCAN, BCAT1, BCL2L13, BCL9L, BTBD19, C19orf12, C1QC, C1QTNF4, C1QTNF6, C21orf91, C6orf118, C8orf58, CAB39L, CABLES1, CACUL1, CADPS, CALD1, CALN1, CAPRIN1, CAPS2, CARNMT1, CBLN3, CBX3, CCDC157, CCDC186, CCDC34, CCDC6, CCDC82, CCNY, CD163L1, CD276, CDCA7, CDK12, CDS1, CELF1, CENATAC, CEP20, CFAP20DC, CFAP44, CFAP97, CGN, CHAF1A, CHCHD1, CHD7, CHM, CHMP4B, CIMIP2C, CISD2, CLEC18A, CNDP1, CNIH4, CNPPD1, COA8, COBLL1, COL4A4, COQ4, CPEB4, CPM, CPXM1, CRACD, CRB3, CRIPT, CRLS1, CTSC, CUX1, CWC15, CXCL14, CYB5R5, CYP3A5, CYP4V2, DAGLB, DAPK3, DAPL1, DCAF5, DDX46, DENND1B, DENND5B, DHX30, DHX37, DIS3L2, DLC1, DMRT2, DNAAF9, DNAJC1, DNAJC27, DNAJC4, DPF3, DPH3, DPP8, DRAM2, DSTYK, DTWD1, DUSP16, DYNC1I2, EARS2, EBF3, EBP, EEA1, EIF3F, ELFN1, ELK4, ELMOD3, ELOVL7, EMC8, EMCN, EML5, EMP2, ENKD1, ENPP7, EPB41L4B, EPCIP, EPM2AIP1, EPOP, ERBB3, ERCC6L2, ERGIC2, ERI1, ERLEC1, ERO1A, ERO1B, ETV5, EXOSC3, EXOSC6, FAM177A1, FAM221A, FAM241B, FAM78A, FAR1, FBRSL1, FBXO32, FBXO38, FBXO44, FBXO45, FDX1, FGFRL1, FLT1, FMNL3, FNBP4, FNDC10, FNDC3B, FNDC5, FNIP2, FNTA, FOXN3, FOXO3, FOXP1, FRA10AC1, FRAS1, FRZB, FSD1L, FYRD1, FZD8, GAB1, GALK1, GALNT2, GAREM1, GARIN1B, GAS2L3, GDF15, GFPT1, GGN, GHDC, GIGYF1, GIMAP2, GLDN, GLIPR2, GLIS3, GNPNAT1, GON7, GOPC, GPAT2, GPATCH2L, GPBP1, GPCPD1, GPR158, GPR55, GPX8, GRAMD1A, GRAPL, GSR, GTF3C3, GUCA1A, GUCY1A1, H6PD, HAPLN3, HAUS6, HDAC4, HELZ, HEY2, HGSNAT, HID1, HLA-DOA, HS1BP3, HSPB6, IFFO2, IFT43, IFT80, IGSF10, IKZF3, IKZF5, IL17RA, IL20RA, INTS6L, IP6K2, IRAG1, IRF2BP2, IRX2, ISYNA1, ITGBL1, ITPKB, IWS1, JMJD4, JMJD8, KANK4, KANSL1L, KBTBD7, KCNK7, KDM2B, KIAA0319L, KIAA1143, KIAA1217, KIF1A, KIF7, KLF2, KLHL12, KLHL17, KLHL5, KMT2D, KMT2E, KRT27, KRTCAP2, L3MBTL4, LACTB2, LAMP2, LARS1, LCOR, LDHD, LINGO1, LINS1, LMBRD2, LNPK, LONRF1, LOXL2, LOXL3, LRRC58, LRSAM1, LRTOMT, LSAMP, LTO1, LUZP1, LY6K, LYLDT1, LYNX1, LYPD6, MAF1, MAGI3, MAN2C1, MAP1B, MAP3K13, MAP3K20, MAP7D2, MAPK8, MAPRE3, MAPT, MASP1, MASTL, MCL1, MCM10, MCRIP2, MCTP2, MECOM, MED17, MED30, MEGF6, METTL25, MFSD8, MICAL2, MIDEAS, MIDN, MIF4GD, MKLN1, MMGT1, MMRN2, MORN2, MPEG1, MRI1, MRO, MRPL1, MRPL41, MRPS22, MRPS26, MSL1, MTO1, MTURN, MTX3, MUC20, MUC4, MYADML2, MYEOV, MYO5B, MYPN, MYRIP, MZT1, NADK2, NANOS1, NAPB, NAPEPLD, NARS1, NAV1, NCAM1, NCS1, NDFIP1, NDFIP2, NDUFAF8, NDUFB1, NDUFB10, NEIL2, NEK6, NEO1, NFASC, NFAT5, NFKBIB, NFXL1, NFYA, NHLRC3, NIPAL3, NKAPD1, NKAPL, NOPCHAP1, NOTUM, NPL, NRAS, NRBF2, NRG4, NRM, NSFL1C, NSMAF, NSMCE1, NSMCE4A, NTMT1, NTPCR, NUDT16, NUDT6, NUFIP2, OBSL1, ONECUT2, OSBPL8, OSTM1, OTULIN, PAG1, PAPPA, PAQR8, PARP6, PATJ, PCDH18, PCED1A, PCF11, PCM1, PDCD6IP, PDPN, PDZD8, PEBP4, PECR, PGM2L1, PHC3, PHETA2, PHF13, PHF19, PHF20L1, PHF23, PID1, PIH1D2, PINX1, PITPNM3, PLEKHA6, PLEKHH3, PLPP5, PM20D2, PNKD, PNMA3, POGK, POLDIP2, PPARA, PPM1L, PPM1N, PPP1R37, PPP1R9B, PPP2R5E, PPP6C, PPTC7, PRDM16, PRELID3B, PREX1, PRKAG2, PRKAR1A, PRSS23, PRUNE1, PSD2, PSME3IP1, PSPC1, PSTK, PTEN, PTGR3, PTPN2, PTPRS, PYROXD2, RAB11FIP4, RAB18, RAB20, RAB30, RABEP1, RABL3, RABL6, RALA, RALGAPA1, RALGAPB, RAPH1, RASA3, RASAL2, RBM6, RBMS2, RCCD1, RDH5, RELCH, REPIN1, REV3L, RFC3, RFLNB, RGS22, RHBDD1, RHOH, RICTOR, RIF1, RIMKLB, RIPK3, RNF34, ROBO2, RPAIN, RPF2, RPL30, RPL34, RSKR, RSU1, RTL10, RTL6, S100A16, SAMD1, SAMD5, SAR1B, SBK1, SCARB2, SCD5, SCUBE3, SCYL2, SDF4, SFT2D1, SFXN4, SGO1, SGO2, SH3RF2, SLC12A2, SLC13A5, SLC22A16, SLC25A25, SLC25A29, SLC25A3, SLC25A51, SLC26A11, SLC27A1, SLC30A4, SLC35C1, SLC39A10, SLC40A1, SLC41A1, SLC44A2, SLC44A3, SLC45A4, SLC9A7, SLFN5, SLX4, SLX4IP, SMAD5, SMAP2, SMIM1, SMIM10, SMIM12, SMIM7, SMNDC1, SNORC, SNX13, SNX14, SNX29, SNX3, SNX8, SOCS3, SORBS2, SOX1, SOX17, SP2, SPATA9, SPCS3, SPIRE1, SPNS2, SPRED3, SPRYD4, SPTBN1, SRA1, SRGAP2C, SRPRB, SRSF3, SRSF8, SSU72, ST3GAL1, ST6GALNAC4, ST6GALNAC6, STAMBP, STAMBPL1, STK11, STRBP, STRN, STX17, STYX, SUB1, SUDS3, SULF2, SYK, SYNGAP1, SYNJ1, SYNRG, SYT13, SYVN1, TAB3, TAF3, TAFA5, TANC1, TBC1D2B, TCAF1, TCERG1, TDO2, TENM3, TENT5B, TENT5C, TET2, TEX35, TFDP1, THAP2, THRAP3, THUMPD3, TINCR, TM7SF3, TMC5, TMCC1, TMCO4, TMED8, TMEM102, TMEM108, TMEM129, TMEM165, TMEM167B, TMEM245, TMEM273, TMEM41A, TMEM68, TMEM70, TMEM87A, TMTC1, TNFRSF10D, TNFSF13B, TNFSF15, TNPO2, TOMM5, TOR1AIP2, TOR4A, TPGS2, TRABD2A, TRIM11, TRIM8, TRIM9, TRNP1, TRPC5OS, TSEN15, TSLIG3B, TSPAN18, TSPAN33, TTC28, TTC7B, TTL, TTYH3, UBALD2, UBE2H, UBE2Q1, UBFD1, UBIAD1, UBR1, UFM1, ULK3, UNC93B1, UNKL, UQCC4, UQCC5, UQCC6, USP31, USP34, USP37, USP38, USP42, USP49, USP54, VAPB, VASN, VAT1L, VCF1, VMA21, VPS26B, VPS37A, VSTM2L, WAC, WDR5, WDR90, WDR91, WLS, WSCD2, WWOX, XIRP1, XPR1, YDJC, YOD1, YY1, ZBED3, ZBTB26, ZBTB38, ZC3H18, ZC3H8, ZCCHC7, ZCCHC9, ZDHHC2, ZDHHC24, ZDHHC3, ZDHHC4, ZDHHC5, ZFAND2B, ZFP14, ZFYVE1, ZFYVE19, ZGRF1, ZIK1, ZMYM6, ZNF213, ZNF227, ZNF316, ZNF362, ZNF511, ZNF518B, ZNF532, ZNF567, ZNF585A, ZNF678, ZNF830, ZNFX1, ZNHIT2
Column: 41598_2022_11143_MOESM2_ESM.xlsx-diffstruct_2b-Genes
Caption: and the pathways used for the network-level analysis were supplied in the Supplementary Table **S1**  Supplementary Table S1

Genes (21): ADPRM, BANK1, CBX3, CCNY, CDCA7, DYNC1I2, GGN, GRAPL, IFT80, LCOR, MIF4GD, OBSL1, PM20D2, PPP2R5E, PRKAG2, RAPH1, TRIM11, TRIM8, UQCC4, VASN, ZNF567
Column: 41598_2022_11143_MOESM2_ESM.xlsx-diffstruct_2b-MRVI1
Caption: and the pathways used for the network-level analysis were supplied in the Supplementary Table **S1**  Supplementary Table S1

Genes (15): ALDH2, CYP11B1, FGF5, GATA4, GNAS, HFE, MAP4, MECOM, NPR3, NR3C2, SCNN1B, SCNN1G, SLC4A7, TBX3, ULK3
Column: 41598_2022_11143_MOESM2_ESM.xlsx-diffstruct_2b-Unnamed_6
Caption: and the pathways used for the network-level analysis were supplied in the Supplementary Table **S1**  Supplementary Table S1

Genes (271): ACRBP, ADCYAP1R1, AFTPH, AKAP8L, AKIP1, ANKRD16, ANKS3, ANKS6, AP2A1, ARF6, ARHGEF5, ARL6, ARPC5L, ARRB1, ARRDC2, ASCL2, ASPA, ASPH, ATP1B4, AZI2, B3GALNT2, B3GNT2, BBS2, BCL9L, CABLES1, CACUL1, CBX3, CCDC157, CCDC186, CCDC82, CD163L1, CDCA7, CDK12, CDS1, CENATAC, CEP20, CFAP20DC, CFAP44, CFAP97, CHM, CHMP4B, CNPPD1, CPXM1, CRACD, CRLS1, CTSC, CXCL14, CYP4V2, DAGLB, DAPK3, DENND1B, DIS3L2, DLC1, DNAAF9, DNAJC27, DPP8, DSTYK, EBP, EEA1, ELFN1, ELK4, EMP2, ENKD1, ENPP7, ERBB3, ERCC6L2, ETV5, EXOSC3, FAR1, FLT1, FNBP4, FNDC10, FNIP2, FNTA, FOXN3, FOXP1, GAREM1, GDF15, GHDC, GIMAP2, GLDN, GLIS3, GPATCH2L, GPBP1, GPX8, GRAMD1A, GTF3C3, GUCA1A, GUCY1A1, HDAC4, HELZ, HGSNAT, HSPB6, IFT80, IGSF10, IL20RA, INTS6L, IP6K2, IRAG1, IRX2, IWS1, KDM2B, KIAA0319L, KIAA1217, KIF1A, KLF2, KLHL17, KMT2E, KRTCAP2, LMBRD2, LOXL3, LRSAM1, LYNX1, LYPD6, MAF1, MAPK8, MASTL, MECOM, MED17, MFSD8, MIF4GD, MKLN1, MMGT1, MMRN2, MRO, MSL1, MUC20, MYEOV, NADK2, NCAM1, NDUFAF8, NDUFB1, NEK6, NFKBIB, NFYA, NHLRC3, NKAPD1, NPL, NRM, NSMAF, NUDT16, NUDT6, OBSL1, OSBPL8, OTULIN, PAPPA, PAQR8, PCM1, PDPN, PGM2L1, PHF13, PHF20L1, PIH1D2, PITPNM3, PLEKHA6, PLPP5, PM20D2, PNMA3, POLDIP2, PPP2R5E, PPTC7, PRDM16, PRKAG2, PRSS23, PSD2, PSPC1, PTGR3, RAB18, RAB30, RABEP1, RABL6, RALGAPA1, RALGAPB, RASA3, RCCD1, RDH5, RELCH, RFC3, RGS22, RHBDD1, RICTOR, RIF1, RPL30, RTL6, SCARB2, SCYL2, SFT2D1, SH3RF2, SLC25A3, SLC26A11, SLC35C1, SLC39A10, SLC9A7, SLFN5, SLX4IP, SMAP2, SMIM10, SMIM7, SMNDC1, SNORC, SNX13, SNX29, SNX3, SPRED3, SRA1, SRPRB, ST6GALNAC4, STAMBP, STAMBPL1, STRN, SYNRG, SYT13, SYVN1, TAFA5, TBC1D2B, TCAF1, TCERG1, TENT5C, TFDP1, THRAP3, THUMPD3, TINCR, TMC5, TMCC1, TMEM108, TMEM245, TMEM273, TMEM41A, TMEM68, TMEM87A, TMTC1, TNFRSF10D, TNFSF15, TNPO2, TOR4A, TPGS2, TRIM8, TRIM9, TSEN15, TSPAN33, TTC28, TTL, TTYH3, UBALD2, UBR1, UNC93B1, UQCC5, USP31, USP34, USP37, USP49, USP54, VAPB, VASN, VPS26B, WDR90, WLS, WSCD2, WWOX, YOD1, YY1, ZBTB38, ZC3H18, ZCCHC7, ZFAND2B, ZFYVE1, ZGRF1, ZNF227, ZNF362, ZNF511, ZNF585A
Column: 41598_2022_11143_MOESM2_ESM.xlsx-diffstruct_2b-Upregulated
Caption: and the pathways used for the network-level analysis were supplied in the Supplementary Table **S1**  Supplementary Table S1

Genes (457): ABCG8, ABI2, ACTR6, ADCY1, ADPRM, AFF4, AGO4, AIDA, AIF1L, AKIRIN2, ANAPC10, ANKRD13A, ANKRD44, ANKRD50, AP2A1, AP3M1, AP5B1, APH1B, ARFGEF2, ARHGAP21, ARHGAP26, ARHGEF19, ARRDC1, ARSD, ASPH, ATAD1, ATAD2, ATAD3A, ATP6V0B, ATP6V1C1, ATXN7L3, B3GALT6, BANK1, BARD1, BCAN, BCAT1, BCL2L13, BTBD19, C19orf12, C1QC, C1QTNF4, C1QTNF6, C21orf91, C6orf118, C8orf58, CAB39L, CADPS, CALD1, CALN1, CAPRIN1, CAPS2, CARNMT1, CBLN3, CCDC34, CCDC6, CCNY, CD276, CELF1, CGN, CHAF1A, CHCHD1, CHD7, CIMIP2C, CISD2, CLEC18A, CNDP1, CNIH4, COA8, COBLL1, COL4A4, COQ4, CPEB4, CPM, CRB3, CRIPT, CTSC, CUX1, CWC15, CYB5R5, CYP3A5, DAPL1, DCAF5, DDX46, DENND5B, DHX30, DHX37, DIS3L2, DMRT2, DNAJC1, DNAJC4, DPF3, DPH3, DRAM2, DTWD1, DUSP16, DYNC1I2, EARS2, EBF3, EIF3F, ELMOD3, ELOVL7, EMC8, EMCN, EML5, EPB41L4B, EPCIP, EPM2AIP1, EPOP, ERGIC2, ERI1, ERLEC1, ERO1A, ERO1B, EXOSC6, FAM177A1, FAM221A, FAM241B, FAM78A, FBRSL1, FBXO32, FBXO38, FBXO44, FBXO45, FDX1, FGFRL1, FMNL3, FNDC3B, FNDC5, FOXN3, FOXO3, FRA10AC1, FRAS1, FRZB, FSD1L, FYRD1, FZD8, GAB1, GALK1, GALNT2, GARIN1B, GAS2L3, GFPT1, GGN, GIGYF1, GLIPR2, GNPNAT1, GON7, GOPC, GPAT2, GPCPD1, GPR158, GPR55, GRAPL, GSR, H6PD, HAPLN3, HAUS6, HEY2, HID1, HLA-DOA, HS1BP3, IFFO2, IFT43, IFT80, IKZF3, IKZF5, IL17RA, IRF2BP2, ISYNA1, ITGBL1, ITPKB, JMJD4, JMJD8, KANK4, KANSL1L, KBTBD7, KCNK7, KIAA1143, KIF7, KLHL12, KLHL5, KMT2D, KRT27, L3MBTL4, LACTB2, LAMP2, LARS1, LCOR, LDHD, LINGO1, LINS1, LNPK, LONRF1, LOXL2, LRRC58, LRTOMT, LSAMP, LTO1, LUZP1, LY6K, LYLDT1, MAGI3, MAN2C1, MAP1B, MAP3K13, MAP3K20, MAP7D2, MAPRE3, MAPT, MASP1, MCL1, MCM10, MCRIP2, MCTP2, MED30, MEGF6, METTL25, MICAL2, MIDEAS, MIDN, MORN2, MPEG1, MRI1, MRPL1, MRPL41, MRPS22, MRPS26, MTO1, MTURN, MTX3, MUC20, MUC4, MYADML2, MYO5B, MYPN, MYRIP, MZT1, NANOS1, NAPB, NAPEPLD, NARS1, NAV1, NCS1, NDFIP1, NDFIP2, NDUFAF8, NDUFB10, NEIL2, NEK6, NEO1, NFASC, NFAT5, NFXL1, NIPAL3, NKAPL, NOPCHAP1, NOTUM, NRAS, NRBF2, NRG4, NSFL1C, NSMCE1, NSMCE4A, NTMT1, NTPCR, NUDT16, NUFIP2, ONECUT2, OSTM1, PAG1, PARP6, PATJ, PCDH18, PCED1A, PCF11, PDCD6IP, PDZD8, PEBP4, PECR, PHC3, PHETA2, PHF19, PHF23, PID1, PINX1, PLEKHH3, PNKD, POGK, PPARA, PPM1L, PPM1N, PPP1R37, PPP1R9B, PPP6C, PRELID3B, PREX1, PRKAR1A, PRUNE1, PSME3IP1, PSTK, PTEN, PTPN2, PTPRS, PYROXD2, RAB11FIP4, RAB20, RABL3, RALA, RAPH1, RASAL2, RBM6, RBMS2, REPIN1, REV3L, RFLNB, RHBDD1, RHOH, RIMKLB, RIPK3, RNF34, ROBO2, RPAIN, RPF2, RPL34, RSKR, RSU1, RTL10, S100A16, SAMD1, SAMD5, SAR1B, SBK1, SCD5, SCUBE3, SDF4, SFXN4, SGO1, SGO2, SLC12A2, SLC13A5, SLC22A16, SLC25A25, SLC25A29, SLC25A51, SLC27A1, SLC30A4, SLC40A1, SLC41A1, SLC44A2, SLC44A3, SLC45A4, SLX4, SMAD5, SMIM1, SMIM12, SNX14, SNX8, SOCS3, SORBS2, SOX1, SOX17, SP2, SPATA9, SPCS3, SPIRE1, SPNS2, SPRYD4, SPTBN1, SRGAP2C, SRSF3, SRSF8, SSU72, ST3GAL1, ST6GALNAC6, STK11, STRBP, STX17, STYX, SUB1, SUDS3, SULF2, SYK, SYNGAP1, SYNJ1, TAB3, TAF3, TANC1, TDO2, TENM3, TENT5B, TET2, TEX35, THAP2, THUMPD3, TM7SF3, TMCO4, TMED8, TMEM102, TMEM129, TMEM165, TMEM167B, TMEM70, TMTC1, TNFSF13B, TOMM5, TOR1AIP2, TRABD2A, TRIM11, TRNP1, TRPC5OS, TSLIG3B, TSPAN18, TTC7B, UBE2H, UBE2Q1, UBFD1, UBIAD1, UFM1, ULK3, UNKL, UQCC4, UQCC6, USP38, USP42, VAT1L, VCF1, VMA21, VPS37A, VSTM2L, WAC, WDR5, WDR91, XIRP1, XPR1, YDJC, ZBED3, ZBTB26, ZC3H8, ZCCHC9, ZDHHC2, ZDHHC24, ZDHHC3, ZDHHC4, ZDHHC5, ZFP14, ZFYVE19, ZIK1, ZMYM6, ZNF213, ZNF316, ZNF518B, ZNF532, ZNF567, ZNF678, ZNF830, ZNFX1, ZNHIT2
Column: 41598_2022_11143_MOESM2_ESM.xlsx-diffstruct_2b-Downregulated
Caption: and the pathways used for the network-level analysis were supplied in the Supplementary Table **S1**  Supplementary Table S1

Paper: PMC9065671 (part 3 of 4)
